Paper: PMC11529838
Gene lists read by software from the paper's tables and supplementary files (Rummagene). Names were converted to human gene symbols, whatever the organism studied; row order is not kept.

Column: Supplemental_Table_S9.xlsx-Sheet1-Unnamed_0
Genes (19): HOXB13, PDE3A, AKR1C3, THSD7A, NPY, COA6, WDR13, KCNE4, OLFM2, TESC, LURAP1L, TCIM, CACNA1D, MT1H, GRB10, SPON2, PARVA, MT1M, FXYD6
